Paper: PMC9367542
Source: Rummagene, which extracts columns of genes from supplementary tables. Genes are given as human symbols even where the study used another organism, and not in the table's order.

Column: animals-12-01934.nxml--Unnamed_0
Caption: (r2 > 0.8) were observed between NDF and ADF, and between ME and OMD (**Table 4**)  The correlation matrix for pasture dry matter (DM) and herbage quality nutrients (n = 112)DMAshLipidNSCCPNDFADFOMDME
Genes (6): OMD, CP, DMPK, NRG1, DCDC2, MMP12
